Paper: PMC11286597
Source: Rummagene, which extracts columns of genes from supplementary tables. Genes are given as human symbols even where the study used another organism, and not in the table's order.

Column: fncel-18-1426094.nxml-Table_1-Marker
Genes (15): FABP7 MBP CD40 AQP4 CX3CR1 ALDH1L1 GFAP TREM2 MAG MOG SLC1A2 TMEM119 P2RY12 GAP43 CD68
